Source: Rummagene, which extracts columns of genes from supplementary tables. Genes are given as human symbols even where the study used another organism, and not in the table's order.

Genes (5): B4GALT1, GAPDH, GLB1, NEU1, ST6GAL1
Column: fimmu-12-724379.nxml--Gene_name
Caption: Biotechnology Information, National Institutes of Health, http://www.ncbi.nlm.nih.gov/tools/primer-blast/ and Primer Bank (http://pga.mgh.harvard.edu/primerbank/), as listed in **Table 2**  Primer sequences for the glycosylation enzymesST6GAL1NEU1B4GALT1GLB1GAPDH

Paper: PMC8818798
